Paper: PMC12801428
Source: Rummagene, which extracts columns of genes from supplementary tables. Genes are given as human symbols even where the study used another organism, and not in the table's order.

Column: 12884_2025_8558_MOESM1_ESM.xlsx-Supplemental_Table_1-Supplemental_Table_1_Significant_proteins_in_DEqMS_differential_expression_analysis
Genes (372): MAPRE1 RPS23 C1QBP PALM2AKAP2 CLTA PRPF8 PSG5 MEST MT-CO2 SSR1 EIF4A3 CALU DCXR PDLIM1 RPLP1 H1-3 TBL2 CLIC1 LGALS3 DAB2 SH3GLB2 LRP1 PACSIN2 CAPN6 RPL15 CDC42 COX5B WDR1 RAB1A SVEP1 GNB1 COL6A1 TMEM43 OSTF1 ATP5F1A RPL3 TTR CDC37 RPL4 HBD TKT DDX17 UBQLN1 PDIA6 PLIN3 TACC2 ORM1 HSD17B2 USP14 RPL32 CEBPB RPLP2 TGFB1I1 PSMB6 YWHAZ XPO1 CLIC3 PSMD2 ATP2B4 ALDH9A1 HDLBP BCAM GFPT1 SDC1 SEC23A BAG3 TALDO1 RPL36 HADHB PRDX2 ATP5F1B SNRNP200 GOT2 ESYT1 PDXK RPS20 SUB1 ADAM12 RPL11 RPL14 PSMC2 HINT1 RPS8 IDH2 MPDU1 NUP93 GC SSB SUCLG1 TF RPS16 HSD17B12 RPS3A MARCKS RPS2 LMNB2 ABCF1 HIBADH HNRNPH3 VAT1 FUS CCT5 XRCC6 UPF1 RPL5 CPT2 PKP2 PYGL RUVBL2 CCT8 APOA1 SSBP1 BSG SLC2A1 ACAA2 PSMD7 SAFB RPS9 RPL10A EIF4G1 RPS6 TPM4 RPL27 GNAS RAB11B COPB2 HMGA1 DPP4 CCT6A TFPI2 RPL21 SNX2 ERLEC1 HNRNPM BASP1 DDX1 UQCRC2 PSMB4 SERPINC1 SERPINB6 ALDOC RPL24 S100A8 AP2M1 HNRNPA0 LMNB1 FGA GNB2 PRDX3 EEF1B2 PAPPA RPS19 KTN1 FGB GDI2 NANS SERPINF2 PICALM GNA11 CYCS ANXA11 PHB1 PSG3 CMAS IQGAP1 APOA2 ARF4 NDUFS1 RASA1 AOC3 RPL18 LIN28B ATP5PO ACTB RNH1 PGD FGG AP2A2 TRIM28 HPX RARS1 RPS12 AHSG SOD1 LIMS1 AFM COL4A1 NONO RPS7 CAPZB RPL10 PYM1 LDHB LMAN1 COLGALT1 SAR1A TECR RBM14 UQCRC1 EHD2 PCBP2 ACSS1 TMEM33 XRCC5 PGM2 ATP5MK CAPNS1 FBN1 RCN1 ELAVL1 ITGA5 SNRNP70 CYB5R3 PDCD4 KPNA4 PRPF19 ANP32A COL1A2 MLEC PREP YWHAB COL6A2 TRIM25 CAND1 AZGP1 EPS8L1 LAMA4 RO60 HNRNPU RAD23B SPCS2 CCT7 CLTC GNG12 MYL6 PGRMC2 PGK1 LRRC59 CD81 RTN4 ALDH7A1 DCN YWHAG TMEM109 MYDGF SYNCRIP ARHGAP1 TUFM PDIA5 SLC25A5 RPS4X SRSF7 RPL26 TUBB4B PFN1 GDI1 RPL28 YWHAE RPS21 CKAP4 CISD2 ATP5F1C HLA-A EPB41L3 BLVRB PA2G4 TNS3 LMAN2 VPS29 HMGB2 GORASP2 EFTUD2 ALDH4A1 CTSC PRXL2A PSMB5 SURF4 MYH14 ACLY RSU1 SERPINB9 PRDX6 RPL38 YWHAQ PAFAH1B2 UBA1 USO1 HNRNPL ARPC5 TAGLN LCP1 RPS3 ANXA7 C3 PSMA3 SET VCP DSP SUCLA2 IDH3A RPS11 CDH1 SYNPO DSTN LASP1 PTGES3 DLAT SIGLEC16 STS RAB7A LAMC1 S100P RBM39 FBN2 RALY CIRBP CTNNB1 FABP5 RPS27 RPL7A CANX SLC25A3 ACP1 CNOT12 PSMC3 PDLIM5 EIF3L ILF3 HNRNPC GANAB CCT3 EEA1 CNN3 SEC31A VCAN TGM2 DLST H1-2 PRDX5 MYH11 GATD3 SLC3A2 PRELP SRI NAGK DDB1 CTNND1 ARHGDIB ATP5F1D NPM1 ATP6V1B2 HBB PSMD5 RTCB SDHA MYH9 PSMA6 TPD52 ITGB1 RPL18A RHOC EML4 RPS15A BCAP31 SERPINH1 SF3B3 POTEI S100A9 ETFDH RPL8 HBM CORO1C

Column: 12884_2025_8558_MOESM1_ESM.xlsx-Supplemental_Table_2-Supplemental_Table_2_Overlapping_genes_between_proteins_and_mRNAs_significantly_associated_with_preterm_birth; 12884_2025_8558_MOESM1_ESM.xlsx-Supplemental_Table_2-Unnamed_5
Genes (9): CLIC1 LDHB ERLEC1 CD81 HLA-A CDC37 SLC25A5 SAR1A RALY
